Gene lists read by software from the paper's tables and supplementary files (Rummagene). Names were converted to human gene symbols, whatever the organism studied; row order is not kept.

Genes (8): AKT1 ARAF BRAF FLT3 MAP2K1 MAPK3 RAF1 RPS6KA1
Column: mmc1.docx-0-Kinases
Caption: Supplementary material

Paper: PMC6413339
